Paper: PMC8165442
Gene lists read by software from the paper's tables and supplementary files (Rummagene). Names were converted to human gene symbols, whatever the organism studied; row order is not kept.

Column: fgene-12-628136.nxml--Node_name
Caption: based on the MCC. The MCC and degree of these genes were listed in **Table 1**  Maximal clique centrality and degree of hub genesPPARGCEBPAFABP4JUNADIPOQEDNRBTFIL6FOSLPLLEP
Genes (12): A2M, ACKR3, ANXA1, CFD, CLU, GNAI1, GNG11, IGF1, P2RY14, S1PR1, SERPING1, VWF

Column: fgene-12-628136.nxml--Node_name_1
Caption: based on the MCC. The MCC and degree of these genes were listed in **Table 1**  Maximal clique centrality and degree of hub genesPPARGCEBPAFABP4JUNADIPOQEDNRBTFIL6FOSLPLLEP
Genes (11): ADIPOQ, CEBPA, EDNRB, FABP4, FOS, IL6, JUN, LEP, LPL, PPARG, TF
